Paper: PMC9420643
Source: Rummagene, which extracts columns of genes from supplementary tables. Genes are given as human symbols even where the study used another organism, and not in the table's order.

Column: BMRI2022-3008842.nxml--Hub_genes
Caption: top 10 hub genes in the PPI network and their corresponding components were docked (**Table 2**)  Molecular dockingTP53VEGFAEGFRTNFESR1STAT3HSP90AA1ARHDAC1-MMP9
Genes (9): ESR1, STAT3, TNF, HSP90AA1, MMP9, AR, VEGFA, TP53, EGFR
